Source: Rummagene, which extracts columns of genes from supplementary tables. Genes are given as human symbols even where the study used another organism, and not in the table's order.

Genes (10): CD19 CGA CD8A CD4 CD86 MUC5AC THY1 PTPRC CD36 CD14
Column: 12276_2025_1397_MOESM1_ESM.pdf-0-Antibody

Genes (8): TLR8 TLR5 TLR3 TLR7 TLR9 TLR6 TLR2 TLR4
Column: 12276_2025_1397_MOESM1_ESM.pdf-16-Gene_ID

Paper: PMC11873120
